Gene lists read by software from the paper's tables and supplementary files (Rummagene). Names were converted to human gene symbols, whatever the organism studied; row order is not kept.

Genes (2087): A1BG, AAAS, AAMP, AASDHPPT, ABCA8, ABCC3, ABCC4, ABCD3, ABCE1, ABCF1, ABCF3, ABHD12, ABI1, ABI3BP, ABLIM3, ABR, ABRACL, ACAA2, ACADS, ACAT1, ACBD5, ACIN1, ACO1, ACOT1, ACOT7, ACP2, ACSL1, ACSL5, ACTA2, ACTG2, ACTL6A, ACTN1, ACTN2, ACTN3, ACTR1B, ADAM9, ADAMTSL1, ADAR, ADD3, ADH1B, ADH5, ADIPOQ, ADNP, ADPGK, ADSS2, AFAP1L2, AFDN, AFG3L2, AFM, AGR2, AGRN, AGTRAP, AHNAK, AHR, AIDA, AK1, AK4, AKAP12, AKAP8, AKAP8L, AKAP9, AKT2, AKT3, ALDH1A1, ALDH1A2, ALDH1B1, ALDH1L2, ALDH2, ALDH6A1, ALDH7A1, ALG3, ALYREF, ANAPC2, ANAPC5, ANAPC7, ANG, ANGPTL2, ANK2, ANKHD1, ANKRD13A, ANKRD17, ANKRD28, ANP32A, ANP32B, ANTXR2, ANXA6, ANXA8, AOC3, AOX1, AP1G1, AP1G2, AP1M2, APCS, API5, APLP2, APMAP, APOA4, APOBR, APOL2, AQP1, AQR, ARFGAP1, ARFGAP2, ARFGEF1, ARFGEF2, ARFGEF3, ARGLU1, ARHGAP1, ARHGAP5, ARHGDIB, ARHGEF17, ARHGEF37, ARHGEF5, ARID1A, ARID1B, ARL6IP5, ARMC10, ARMC9, ARMCX3, ARPC1B, ASCC3, ASH2L, ASNS, ASPA, ATAD3A, ATF7IP, ATG9A, ATL1, ATL3, ATM, ATP1A2, ATP2A3, ATP2B4, ATP2C1, ATP6AP1, ATXN2L, ATXN3, AUP1, B3GAT3, B4GALT1, BACC1, BAG2, BAG6, BAIAP2L1, BAK1, BAZ1B, BCAP31, BCAR1, BCAS1, BCAS2, BCCIP, BCHE, BCL2L13, BCLAF1, BIN1, BIN3, BIRC6, BMS1, BOK, BOLA2, BRAF, BRAT1, BRD4, BRI3BP, BRIX1, BTAF1, BTF3L4, BUB3, BUD31, BYSL, BZW1, BZW2, C17orf75, C1S, C1orf198, C2, C3, C4B, C6orf120, CA3, CACNA2D1, CACYBP, CAD, CALD1, CALHM5, CALML3, CALML5, CAMK2G, CANT1, CAP2, CAPG, CAPRIN1, CAPZA1, CARMIL1, CASP3, CASP6, CASP7, CASP8, CASQ2, CAV1, CAVIN1, CAVIN2, CAVIN3, CBFB, CBR3, CBX3, CCAR1, CCAR2, CCDC134, CCDC47, CCDC51, CCDC8, CCDC86, CCDC9, CCDC97, CCN5, CCNK, CD180, CD200, CD248, CD2AP, CD36, CD40, CD46, CD5, CD58, CD5L, CD81, CD99L2, CDC42BPA, CDC50A, CDC5L, CDCP1, CDH1, CDH11, CDH13, CDH3, CDK11A, CDK12, CDK2, CDK9, CDKN2AIP, CEBPZ, CELF1, CEMIP2, CERS2, CES1, CFB, CFD, CFH, CFL2, CHAMP1, CHCHD2, CHCHD6, CHD2, CHD4, CHERP, CHMP4A, CHMP4B, CHMP5, CHORDC1, CIAO1, CIAO2B, CIAPIN1, CIB1, CILP, CIRBP, CISD2, CKB, CKMT1A, CLCA2, CLDN7, CLIC2, CLIC4, CLINT1, CLNS1A, CLPP, CLPTM1, CLPTM1L, CLPX, CLSTN1, CLUH, CMA1, CMBL, CMPK2, CMTR1, CNN1, CNN3, CNNM4, CNOT1, CNOT10, CNOT2, CNOT7, CNOT9, CNPY2, CNPY3, CNRIP1, CNTN1, CNTN5, COA7, COG2, COG3, COG4, COG5, COG6, COG7, COL14A1, COL16A1, COL18A1, COL28A1, COL6A1, COL6A2, COL6A3, COL7A1, COPG2, CORO1C, COXFA4L3, CP, CPA3, CPB2, CPOX, CPSF1, CPSF2, CPSF3, CPSF4, CPSF6, CPSF7, CRABP2, CRELD2, CRIP2, CRLF3, CROCC, CRTAP, CRYAB, CRYBG1, CRYL1, CRYM, CRYZ, CSE1L, CSK, CSNK1D, CSNK2A1, CSNK2A2, CSNK2B, CSPG4, CSRP1, CSRP2, CSTF1, CSTF2, CSTF3, CTBP2, CTDP1, CTF1, CTNNA1, CTNNAL1, CTNNB1, CTNNBL1, CTNND1, CTR9, CTSB, CTSC, CTTN, CUX1, CWF19L1, CYB5R2, CYB5R3, CYBA, CYBRD1, CYP4F11, CYP51A1, CYRIA, CYRIB, CZIB, DAB2IP, DAG1, DAGLB, DAP3, DAPK3, DARS1, DAXX, DAZAP1, DBR1, DCAF1, DCAF7, DCHS1, DCK, DCLK1, DCN, DCTPP1, DDAH1, DDAH2, DDB2, DDX17, DDX18, DDX21, DDX23, DDX24, DDX27, DDX39A, DDX39B, DDX42, DDX46, DDX47, DDX5, DDX50, DDX56, DDX60, DEF6, DEK, DES, DHCR24, DHCR7, DHTKD1, DHX15, DHX16, DHX30, DHX36, DHX37, DHX38, DHX57, DHX8, DHX9, DIAPH1, DIAPH2, DICER1, DIDO1, DIP2B, DIS3, DIS3L2, DKC1, DMD, DNAJA1, DNAJA3, DNAJB11, DNAJB12, DNAJB4, DNAJC1, DNAJC10, DNAJC2, DNAJC5, DNAJC7, DNAJC8, DNAJC9, DNMT1, DNTTIP2, DOCK10, DOCK8, DOP1B, DPF2, DPP9, DPYSL2, DPYSL3, DR1, DRG1, DSC3, DSG2, DSP, DSTN, DTNA, DTX3L, DTYMK, DUSP23, DUSP3, DYNC1I1, DYNLL1, DYRK1A, DYSF, EBNA1BP2, EBP, EDC4, EDEM3, EED, EEF1D, EFEMP1, EFEMP2, EFHD2, EFTUD2, EHD1, EHD2, EI24, EIF1AY, EIF2AK2, EIF2AK4, EIF2B2, EIF2B3, EIF2B4, EIF2B5, EIF2S2, EIF3B, EIF3D, EIF3E, EIF3J, EIF4A1, EIF4A3, EIF4B, EIF4EBP2, EIF4G1, EIF4H, EIF5, EIF5A, EIF6, ELAC2, ELMOD2, ELOVL1, ELP1, ELP2, EMC10, EMC4, EMG1, EML1, EML4, EMP3, ENAH, ENO2, ENPP4, ENTPD1, ENTPD3, EP300, EP400, EPB41L2, EPB41L3, EPHX1, EPHX2, EPS8L2, ERBB2, ERC1, ERCC2, ERG28, ERGIC2, ERGIC3, ERH, ERLIN1, ERMP1, ERN1, ERO1A, ERP29, ESD, ESRP1, ESYT2, ETFDH, EVPL, EWSR1, EXD2, EXOC6, EXOSC1, EXOSC10, EXOSC2, EXOSC3, EXOSC4, EXOSC6, EXOSC7, EXOSC8, EXOSC9, EZR, F11R, F12, F13A1, FABP3, FABP4, FABP5, FABP6, FAM20B, FAM3C, FAM50A, FAM91A1, FASN, FASTKD4, FAT1, FBL, FBLN1, FBLN2, FBN1, FBXL18, FCGR2A, FCGR2C, FDFT1, FEN1, FERMT1, FERMT2, FHL1, FHL5, FILIP1L, FIP1L1, FKBP3, FKBP4, FLAD1, FLNA, FLNB, FLNC, FMNL1, FMR1, FN3KRP, FNBP1L, FNBP4, FNDC3B, FOLH1, FOLR2, FOXK1, FRG1, FRYL, FSCN1, FTSJ3, FUBP1, FUBP3, FUS, FXR2, FXYD3, FYCO1, G3BP1, G3BP2, G6PC3, GALC, GALE, GALNS, GALNT1, GALNT2, GALNT7, GAPVD1, GAR1, GART, GATAD2B, GBA1, GBP4, GCC1, GCC2, GCN1, GDE1, GEMIN2, GEMIN4, GFM1, GFPT1, GGA2, GGCT, GGCX, GGH, GGT5, GID8, GIGYF2, GIPC1, GIPC2, GLA, GLIPR2, GLMN, GLTP, GMDS, GMFG, GMIP, GMPS, GNA11, GNA14, GNAI1, GNAO1, GNAQ, GNB1, GNB2, GNG12, GNG4, GNG5, GNG7, GNL3, GNPAT, GNPDA2, GNPNAT1, GOLGA4, GOLGA5, GOLGB1, GOLM1, GOLPH3, GOLPH3L, GOPC, GOSR1, GPATCH8, GPC4, GPC6, GPD1, GPD1L, GPD2, GPHRB, GPKOW, GPNMB, GPX3, GRB7, GRHL2, GRHPR, GRIPAP1, GRK2, GRN, GRPEL1, GRWD1, GSN, GSPT1, GSTT1, GTF2E2, GTF2F1, GTF2F2, GTF2I, GTF3C1, GTF3C2, GTF3C3, GTF3C4, GTF3C5, GTPBP4, GXYLT1, GYG1, H2AZ2, H3C1, HAAO, HACD2, HACL1, HAGH, HAT1, HBS1L, HCCS, HCLS1, HDAC1, HDAC2, HDGF, HDGFL2, HDHD2, HEATR1, HEATR3, HEATR5B, HECTD1, HEXIM1, HFE, HGF, HIP1R, HK2, HLA-A, HLA-C, HLA-DRB1, HLA-F, HM13, HMGA1, HMGB1, HMGB2, HMGB3, HMGCS1, HMGN1, HMOX2, HNRNPA1, HNRNPA2B1, HNRNPA3, HNRNPAB, HNRNPC, HNRNPF, HNRNPH1, HNRNPK, HNRNPL, HNRNPLL, HNRNPM, HNRNPR, HNRNPU, HNRNPUL1, HNRNPUL2, HPF1, HPGDS, HPX, HRG, HSD17B4, HSD17B6, HSD17B7, HSF1, HSP90AA1, HSP90AB1, HSPA12A, HSPA12B, HSPA14, HSPA2, HSPB6, HSPB7, HSPBP1, HSPD1, HSPG2, HSPH1, HTATIP2, HTATSF1, HYI, HYOU1, IDI1, IFI16, IFI30, IFI44, IFIH1, IGF2BP2, IGF2BP3, IGFALS, IK, IKBKB, IL18, IL4I1, IL6ST, ILF2, ILF3, ILK, ILKAP, IMP3, IMPDH1, IMPDH2, INPP5A, INPP5B, INPP5K, INTS1, INTS13, INTS2, INTS3, INTS5, INTS7, INTS8, INTS9, IPO11, IPO4, IPO9, IRAG1, IRAG2, IRAK4, IRF2BP1, IRF2BP2, IRF2BPL, ISG15, ISLR, ISOC2, ITCH, ITGA1, ITGA2, ITGA4, ITGA5, ITGA6, ITGA7, ITGA9, ITGAL, ITGAX, ITGB1, ITGB6, ITIH1, ITIH4, ITIH5, ITPA, ITPK1, ITPKB, ITPR1, ITPR3, ITSN2, IVL, IWS1, JAG1, JAGN1, JAM3, JMJD6, JPH2, JPT1, JPT2, JUP, KANK1, KANK2, KCMF1, KCNMA1, KCTD21, KHDRBS1, KHSRP, KIAA2013, KIF15, KIF1B, KIF21A, KIF2A, KIF3A, KIF3B, KLHL42, KPNA2, KPNA6, KRAS, KRR1, KRT18, KYNU, L3HYPDH, LACTB, LAD1, LAGE3, LAMA4, LAMB2, LAMB3, LAMC1, LAMC2, LANCL1, LARP1, LARP7, LAS1L, LDAH, LDB3, LEMD3, LETM1, LETMD1, LGALS1, LGALS3BP, LGALS8, LGALS9, LHPP, LIG3, LIMA1, LIMCH1, LIMS1, LIMS2, LIPE, LMCD1, LMNB1, LMO7, LMOD1, LOC102724594, LPCAT1, LPCAT2, LPP, LRBA, LRCH4, LRG1, LRP1, LRPPRC, LRRC59, LRRC8A, LRRC8C, LRRFIP1, LRWD1, LSG1, LSM4, LSM8, LSP1, LSR, LUC7L, LUC7L2, LUC7L3, LUM, LY75, LYAR, LYPLA1, LYPLA2, M6PR, MACROD1, MAD1L1, MAGEA4, MAGED2, MAGOH, MAGT1, MALT1, MAMDC2, MAN1B1, MAN2A1, MAN2B1, MAN2C1, MANF, MAOB, MAP1A, MAP1B, MAP1LC3B, MAP3K20, MAPK13, MAPRE2, MARCHF5, MARK2, MATN2, MATR3, MAVS, MBD3, MBLAC2, MBOAT7, MCAM, MCAT, MCFD2, MCM2, MCM3, MCM3AP, MCM4, MCM5, MCM6, MCM7, MCMBP, MDH1, MDK, MDN1, ME1, MED15, MED23, MED27, MED29, MEGF6, MEIS1, MEPCE, MESD, METTL3, MFAP5, MGAT1, MGAT2, MGLL, MIA2, MIA3, MICAL1, MID1, MIF4GD, MINK1, MINPP1, MIOS, MLF2, MLLT1, MMGT1, MOGS, MON1B, MORC3, MORF4L1, MOSPD2, MOV10, MPG, MROH1, MRPL1, MRPL11, MRPL12, MRPL17, MRPL19, MRPL27, MRPL3, MRPL37, MRPL38, MRPL39, MRPL4, MRPL45, MRPL48, MRPL50, MRPL53, MRPS18B, MRPS22, MRPS27, MRPS30, MRPS31, MRPS34, MRPS35, MRPS5, MRPS9, MRTO4, MSH2, MSH3, MSH6, MSI2, MSMO1, MSRA, MSRB3, MT-ND1, MT-ND4, MT1X, MTA1, MTA2, MTARC1, MTHFD2, MTMR2, MTMR9, MTPAP, MTR, MTREX, MVK, MVP, MXRA7, MYADM, MYBBP1A, MYCBP, MYCBP2, MYG1, MYH11, MYH14, MYH9, MYL6, MYL9, MYLK, MYO18A, MYO1B, MYO1C, MYO1G, MYO5A, MYO6, MYO9B, MYZAP, N4BP1, NAA10, NAA15, NAA25, NAA35, NAA50, NAAA, NACA, NADK2, NADSYN1, NAMPT, NAP1L4, NARS2, NASP, NAT10, NAXD, NBEAL2, NBN, NCALD, NCAM1, NCAPD2, NCBP1, NCEH1, NCOA5, NCSTN, NDC1, NDRG3, NDUFAF7, NDUFS1, NECAP2, NECTIN1, NECTIN4, NEDD1, NEGR1, NELFA, NELFB, NELFCD, NEU1, NEXN, NFASC, NFKBIE, NFXL1, NGFR, NHLRC2, NHP2, NID1, NIP7, NIPBL, NLE1, NLN, NLRP8, NLRX1, NMD3, NME1, NMNAT1, NMRK1, NOC2L, NOC3L, NOL6, NOL9, NOLC1, NONO, NOP14, NOP16, NOP2, NOP56, NOP58, NOP9, NOSIP, NPC1, NPM1, NPM3, NPTN, NRDC, NRIP2, NSDHL, NSUN2, NT5C3A, NT5E, NTAN1, NUBP2, NUCKS1, NUCLEOLIN, NUDCD1, NUDT1, NUDT16L1, NUDT21, NUDT4, NUDT5, NUDT9, NUFIP2, NUP107, NUP153, NUP160, NUP188, NUP205, NUP210, NUP214, NUP35, NUP43, NUP50, NUP54, NUP62, NUP85, NUP88, NUP98, NXF1, NXN, NXT2, OARD1, OAS1, OAS2, OAS3, OCIAD2, OGFOD1, OGFR, OGN, OLFML1, OLFML3, ORC3, ORMDL2, OSBPL10, OSBPL11, OSBPL1A, OSGEP, OTUD4, OVCA2, OXCT1, P2RX1, P2RX4, P4HA1, P4HA2, PA2G4, PABPC1, PABPC4, PAFAH1B3, PAICS, PAK1, PAK1IP1, PAK4, PALLD, PALM, PALM2AKAP2, PANX1, PAPOLA, PAPSS1, PARD3, PARG, PARP12, PARP14, PARP4, PARVA, PARVG, PATZ1, PAWR, PBRM1, PCCA, PCCB, PCF11, PCIF1, PCNA, PCNP, PCOLCE, PCYT1A, PDAP1, PDCD11, PDE12, PDE2A, PDE3A, PDE4D, PDE4DIP, PDE5A, PDGFRB, PDK2, PDLIM3, PDLIM4, PDLIM7, PDRG1, PDS5A, PDXDC1, PEA15, PEAR1, PEDS1, PELP1, PES1, PEX11B, PEX14, PFAS, PFKFB3, PFKM, PFKP, PGAM5, PGD, PGGT1B, PGM1, PGM2, PGM5, PGRMC2, PHF5A, PHF6, PHLDB1, PHLDB2, PHYHD1, PI16, PI4KB, PIGT, PIH1D1, PJA2, PKN2, PKP3, PLAUR, PLBD1, PLCB1, PLCB3, PLCD4, PLCL1, PLEK, PLEKHM2, PLIN1, PLIN2, PLIN4, PLRG1, PLS1, PLSCR4, PLXNC1, PMM2, PMPCB, PNKP, PNN, PNP, POF1B, POGLUT3, POGZ, POLB, POLD1, POLDIP3, POLR1A, POLR1B, POLR1C, POLR1D, POLR2A, POLR2B, POLR2C, POLR2D, POLR2G, POLR2H, POLR2I, POLR2J3, POLR3C, POLR3E, POP1, POTEF, PPA1, PPAN, PPAT, PPID, PPIE, PPIG, PPIL4, PPM1F, PPM1G, PPP1CB, PPP1R10, PPP1R12A, PPP1R12C, PPP1R13L, PPP1R18, PPP1R3D, PPP1R8, PPP2R1B, PPP3CB, PPP4C, PPP4R1, PPP4R2, PPP4R3A, PPP6R1, PPP6R3, PREB, PRELP, PRKAB2, PRKACB, PRKAG2, PRKAR2A, PRKAR2B, PRKCA, PRKCI, PRKD2, PRKDC, PRKG1, PRMT1, PRMT5, PRNP, PROCR, PRP4K, PRPF3, PRPF31, PRPF38A, PRPF39, PRPF4, PRPF40A, PRPF6, PRPF8, PRPH, PRPSAP1, PRRC2A, PRRC2C, PRUNE2, PSAP, PSMA4, PSMA5, PSMB10, PSMB8, PSMD8, PSME1, PSME3, PSME4, PSMG1, PSMG3, PSPC1, PSTPIP2, PTBP1, PTBP3, PTCD3, PTDSS1, PTGDS, PTGES3, PTGIS, PTGS1, PTK7, PTMA, PTPN1, PTPN12, PTPN2, PTPN6, PTPRE, PTPRF, PTRH2, PTRHD1, PUF60, PUM1, PUM2, PUM3, PURA, PUS1, PUS7, PWP2, PYCR1, PYCR2, PYCR3, PYGB, PYGM, PYM1, QDPR, QKI, QRICH1, QSOX2, QTRT2, RAB11FIP5, RAB23, RAB34, RAB3GAP1, RAB5B, RABGAP1, RABGGTA, RABGGTB, RAD21, RAE1, RALGAPB, RALY, RAN, RANBP1, RANBP2, RANBP3, RANBP9, RANGAP1, RAP1A, RAP1B, RAVER1, RBBP4, RBM10, RBM12, RBM14, RBM15, RBM15B, RBM17, RBM25, RBM26, RBM27, RBM28, RBM39, RBM4, RBM42, RBM8A, RBMX, RBP4, RBPJ, RBPMS, RBX1, RCC1, RCC2, RCN1, RCN2, RCOR1, RECK, RECQL, REL, REPS1, RER1, RETREG3, REXO2, RFC1, RFC3, RFC5, RGN, RHOT2, RICTOR, RIF1, RING1, RIOX2, RIPK2, RMDN3, RMND5A, RNASE4, RNASEH2A, RNF113A, RNF126, RNF20, RNF213, RNF31, RNF40, RNF7, RNMT, RNPS1, ROCK1, ROCK2, RPA1, RPA2, RPA3, RPAP1, RPAP3, RPF2, RPL10, RPL10A, RPL11, RPL12, RPL13, RPL14, RPL17, RPL18, RPL18A, RPL21, RPL22, RPL23, RPL23A, RPL26, RPL27, RPL28, RPL3, RPL32, RPL36, RPL38, RPL4, RPL6, RPL7, RPL7A, RPL9, RPP30, RPP40, RPRD1B, RPRD2, RPS10, RPS11, RPS12, RPS13, RPS14, RPS15, RPS15A, RPS17, RPS19, RPS2, RPS20, RPS21, RPS23, RPS27, RPS3, RPS3A, RPS4X, RPS5, RPS6, RPS6KA1, RPS8, RPS9, RRAS, RRAS2, RRM1, RRP12, RRP1B, RRP9, RSBN1, RSF1, RSL1D1, RSU1, RTF1, RTN2, RTN4, RUVBL1, RUVBL2, S100A10, S100B, SAAL1, SACK1H, SAE1, SAFB, SAFB2, SAMD9, SAMD9L, SAP18, SARM1, SARS2, SART1, SART3, SBSPON, SCAF1, SCAF11, SCAF4, SCAMP3, SCPEP1, SCRN2, SCYL1, SCYL2, SDF2, SDF2L1, SDF4, SDR39U1, SEC16A, SEC23B, SEC24A, SEC24C, SEC61A1, SEC62, SEC63, SEH1L, SELENBP1, SELENOM, SEMA4B, SENP8, SEPHS1, SEPHS2, SEPTIN10, SEPTIN4, SEPTIN7, SERBP1, SERPINA1, SERPINA6, SERPINA7, SERPINB1, SERPINB13, SERPINB5, SERPINC1, SERPINF1, SESTD1, SET, SETD7, SF1, SF3A1, SF3A2, SF3B1, SF3B2, SF3B3, SF3B5, SF3B6, SFN, SFPQ, SFRP1, SFXN4, SGCB, SGCD, SGCE, SGPL1, SH3BGRL, SH3D19, SH3KBP1, SHMT2, SHTN1, SIAE, SIN3A, SLC12A7, SLC16A3, SLC1A5, SLC20A2, SLC25A20, SLC25A22, SLC25A24, SLC25A4, SLC27A4, SLC2A1, SLC30A1, SLC30A7, SLC33A1, SLC35E1, SLC38A10, SLC39A7, SLC3A2, SLC4A1AP, SLC7A5, SLC8A1, SLC9A9, SLFN5, SLIRP, SLIT3, SLITRK6, SLMAP, SLTM, SMARCA4, SMARCA5, SMARCB1, SMARCC1, SMARCC2, SMARCD1, SMARCD2, SMARCE1, SMC3, SMC4, SMCHD1, SMG8, SMN1, SMPD4, SMPDL3B, SMTN, SMU1, SNAP29, SNRNP200, SNRNP40, SNRNP70, SNRPA1, SNRPB, SNRPB2, SNRPC, SNRPD1, SNRPD2, SNRPD3, SNRPF, SNRPG, SNTB1, SNTB2, SNU13, SNW1, SOD3, SON, SORBS1, SORBS2, SORBS3, SP1, SP100, SPARCL1, SPATS2, SPATS2L, SPCS1, SPEG, SPG21, SPIN1, SPINT1, SPON1, SPRYD4, SPTAN1, SPTBN1, SPTBN2, SPTLC1, SQSTM1, SREK1, SRP14, SRP19, SRP54, SRP68, SRP72, SRP9, SRPK1, SRPK2, SRPRA, SRRM1, SRRM2, SRRT, SRSF1, SRSF10, SRSF11, SRSF2, SRSF4, SRSF5, SRSF6, SRSF7, SRSF9, SS18, SSB, SSC5D, SSPN, SSR1, SSR4, SSRP1, SSU72, ST14, STAG2, STARD10, STAT1, STAT2, STAU1, STBD1, STEAP4, STK10, STK38L, STMN1, STON1, STRBP, STT3B, STX2, STX5, STX6, STXBP1, STXBP2, SUCLA2, SUGP2, SULT1A1, SULT1A4, SUMF2, SUMO1, SUOX, SUPT16H, SUPT5H, SUPT6H, SVIL, SWAP70, SYAP1, SYK, SYMPK, SYNCRIP, SYNE1, SYNE2, SYNM, SYNPO, SYNPO2, SYNRG, TACC2, TACO1, TACSTD2, TAF10, TAF15, TAGLN, TAOK3, TAP1, TAP2, TAPBP, TARDBP, TARS2, TBC1D17, TBC1D5, TBCEL, TBL1XR1, TBL2, TBL3, TCAF2, TCEA1, TCEAL4, TCERG1, TCIRG1, TCOF1, TCP1, TECR, TEKT5, TELO2, TES, TEX10, TEX264, TFCP2, TFIP11, TFRC, TGFB1, TGFB1I1, TGOLN2, THADA, THBS3, THEMIS2, THG1L, THOC1, THOC2, THOC3, THOC5, THOC6, THOC7, THOP1, THRAP3, THUMPD1, TIA1, TIAL1, TIGAR, TIMCC, TIMM13, TIMM23, TIMM50, TIMM8A, TIMM8B, TIMMDC1, TLE3, TLN1, TLN2, TM9SF1, TM9SF2, TM9SF3, TM9SF4, TMBIM6, TMCO4, TMED3, TMED4, TMED5, TMEM106B, TMEM165, TMEM201, TMEM209, TMEM214, TMEM33, TMEM41B, TMEM87A, TMEM87B, TMF1, TMOD1, TMOD2, TMOD3, TMPO, TMSB10, TMX1, TMX2, TMX4, TNPO2, TNPO3, TNRC6B, TNS1, TNS2, TNXB, TOM1L2, TOMM22, TOMM34, TOMM40, TOMM5, TOP1, TOP2B, TOR1AIP1, TOR4A, TOX4, TP53BP1, TP53RK, TPD52, TPM1, TPM2, TPMT, TPPP3, TPR, TPSAB1, TRA2B, TRAF2, TRAPPC2L, TRIAP1, TRIM11, TRIM25, TRIM28, TRIM29, TRIM3, TRIM33, TRIM38, TRIM47, TRIOBP, TRIP11, TRIP12, TRIP4, TRMT1, TRMT10C, TRMT112, TRMT1L, TRMT5, TRMT6, TRMT61A, TRRAP, TSC2, TSC22D4, TSLIG1, TSLIG3C, TSPO, TSR1, TSTD1, TTC39C, TTC5, TTC7B, TTLL12, TUBB2A, TUBB2B, TVP23B, TXLNA, TXNDC12, TXNDC15, TXNL4A, TXNRD1, TYMP, U2AF2, U2SURP, UBA2, UBAP2, UBAP2L, UBASH3B, UBE2E1, UBE2O, UBE2Q1, UBE4B, UBL4A, UBLCP1, UBR5, UBR7, UBXN6, UCHL1, UCHL5, UCKL1, UFC1, UMOD, UNC13D, UPF2, UPF3B, UQCC2, USP34, USP39, USP4, USP7, UTP15, UTP20, UTP4, UTRN, VAMP8, VAPA, VASN, VAV2, VCL, VDAC1, VIRMA, VMP1, VPS37B, VRK1, VTA1, VWA1, VWF, WAC, WAPL, WARS1, WASHC2A, WBP11, WDR1, WDR11, WDR12, WDR18, WDR26, WDR3, WDR33, WDR36, WDR4, WDR41, WDR43, WDR5, WDR55, WDR6, WDR75, WFS1, WRNIP1, WTAP, XAB2, XIAP, XPO1, XPO4, XPO5, XPOT, XRCC1, XRCC4, XRCC5, XRN1, XRN2, YARS1, YBX1, YBX3, YIF1A, YLPM1, YME1L1, YTHDC1, YTHDF2, YTHDF3, YY1, ZBTB20, ZBTB7A, ZC3H11A, ZC3H14, ZC3H15, ZC3H4, ZC3H7A, ZC3HC1, ZCCHC8, ZDHHC5, ZFP36L2, ZFPL1, ZFR, ZFYVE16, ZMPSTE24, ZMYND8, ZNF207, ZNF326, ZNF598, ZNF622, ZNF638, ZNG1B, ZYX
Column: 13045_2022_1312_MOESM2_ESM.xlsx-TvsN-Gene_name
Caption: adjacent normal tissues to perform differential expression protein analysis using proteomics. A total of 98,**2**  Additional file 2: Table S2. The proteomic data per sample

Paper: PMC9284842
